Paper: PMC7954335
Source: Rummagene, which extracts columns of genes from supplementary tables. Genes are given as human symbols even where the study used another organism, and not in the table's order.

Column: pone.0247888.s004.xlsx-Blad1-Gene
Caption: in T2D increased with age, SERPINF1, FGF7, CLDN1, ZFP36L1 and SOX9 (Fig 5B and **S4 Table**)  DEG analysis of genes associated with T2D.(XLSX)  Click here for additional data file
Genes (249): PCCB, WNK4, EXPH5, NMNAT2, FGF7, SYT4, WDR17, CMTM6, SRGAP3, EIF4G2, KRT222, STXBP5L, UCHL1, PSD3, ACLY, SORL1, SPON1, SEMA5A, MFAP4, SCGN, RAD21, NRCAM, DLG1, HOOK3, HHATL, OTULINL, PCSK1, NEBL, VAT1L, CPE, ATRNL1, FOXC1, SNRPB, PDGFRA, GRAMD2B, PRKN, C22orf42, SEC11A, SESN1, ARFGEF2, LRBA, GNG7, RSPH1, ELAVL4, ENPP2, SKIC3, OTUD3, PPP1R1A, ATP6V1A, ANXA7, CASR, GRSF1, ARL1, RIMS2, CXCL12, GNAO1, SOD2, IL7R, GLRA1, MARCHF8, FRY, TSPYL5, HIPK1, DPP6, INO80C, SLC4A8, ACVR1, NCK1, PHTF2, UBE3C, WNK1, PRUNE2, NAP1L3, CHL1, TTC3, SRPK2, RBM39, SMAD9, CD200, NECTIN3, SV2A, ERO1B, DIXDC1, HADH, CLDN1, CACNA2D2, FAM107A, ROBO2, AP5M1, GPM6A, WWTR1, TXNDC9, CAPN7, UNC5D, GLT8D1, COPS2, REEP5, ELP1, RHOBTB3, SPTLC1, PIKFYVE, CEP63, ATP10D, ADAMTS9, ACADSB, SNAP25, SEC24B, AGTRAP, CADPS, PAPOLA, TAGLN3, GABRB3, DZIP3, PPM1E, REV3L, RRAGD, ATP5MC2, MTUS2, SNRPN, SVOP, IRS1, ATP6V0B, STX1A, ARG2, SERPINF1, NOL4, APOD, SLC25A6, LINGO2, GDA, SLC5A1, ATP2A2, PEBP1, CD36, RBP4, BEST3, KIRREL3, NCKAP5, UPF3A, PNMA2, PDIA6, IL1R2, AKAP9, SERPINB9, ST13, SNX27, PPIP5K1, SOX9, PFKFB2, SYT13, STXBP1, PSMD8, GNS, TMEM63C, PCIF1, TMEM135, MYT1L, PAFAH1B1, INA, PLCXD3, SERINC1, SGSM1, RGS9, CTNNA2, ABCC8, TUBA1B, TGM2, G6PC2, FFAR4, KCTD3, ENTPD4, GRK6, DYNC1I1, RPL36, PSMD5, ANXA10, CX3CL1, PDZD2, RGS4, GLP1R, SEC23B, DPF2, BEX1, EPB41L3, INPP5F, MARCHF6, CPD, PRKAR1A, GTF2H1, HS6ST3, UBASH3B, SMARCA2, KIF5C, SLC16A1, NEK9, PKD2, EED, APC, ROBO1, GPR158, SH3GL2, GALC, ANKMY2, FGF9, SLC25A32, RNF6, PTPN3, MRTFB, PPP3CB, CPEB1, GUCY1B1, INS, CLCN3, KCNMA1, LMNA, CNNM1, ACAA2, SCARB2, ZFP36L1, STMN2, RUFY3, RASGRP1, BMAL2, SF3A2, PAICS, PDE8B, RAB3B, ATP6V1H, UBA52, GNAS, NELFCD, PFKM, LAMC2, ISOC1, DOCK3, CAPN13, DNAJC6, RIMKLA, BTBD3, EPCAM, VPS11, ENTPD3, CLGN, PRKCH, KLHDC8A, IAPP, ESD, CDH6, TOGARAM1
